Gene lists read by software from the paper's tables and supplementary files (Rummagene). Names were converted to human gene symbols, whatever the organism studied; row order is not kept.

Genes (5): HMBS, HPRT1, ACTB, B2M, GAPDH
Column: pone.0086033.s004.pdf-0-Group_identifier; pone.0086033.s004.pdf-0-Group_identifier_1; pone.0086033.s004.pdf-1-Group_identifier; pone.0086033.s004.pdf-1-Group_identifier_1; pone.0086033.s004.pdf-2-Group_identifier; and 7 more
Caption: four groups were analyzed separately, RPlP0/HPRT1 were assigned as the best combination in SI (**Data S2**)  Stability values of the candidate reference genes for mRNA and miRNA normalization calculated by NormFinder with different grouping applied.(PDF)  Click here for additional data file

Paper: PMC3895018
